Paper: PMC6078963 (part 5 of 7)
Source: Rummagene, which extracts columns of genes from supplementary tables. Genes are given as human symbols even where the study used another organism, and not in the table's order.

Column: 41467_2018_5311_MOESM7_ESM.xlsx-Values_K562-Gene_Name
Caption: 5a. In both cell lines, the majority of HLX ChIP-Seq peaks fell in introns (**4**)  Supplementary Data 4
Genes (1855): IPO11, PRKCB, SHISA7, TET2, MYNN, RGS20, DOCK9, ITGA8, SLC4A8, DSC1, TAF1, LIG3, CHD2, DNAJC25, C2orf80, RAB21, IDE, AMBRA1, GRM1, ITGB7, DAAM1, SDCCAG8, WIPF1, RSU1, PPP1R12A, CEPT1, CLTC, RANBP9, TMEM39B, PTAFR, TFDP2, PROX1, VAMP7, TEKTL1, NCK1, FBXO42, MEF2A, VAMP5, ANK3, RGS6, CDK17, ZEB1, ZNF273, ZNF552, CTNND1, UQCC1, STK26, GPCPD1, ELMO1, BTBD9, PDZK1, WAC, SCFD2, TBX19, USP33, ALOX12, RAPGEF5, ASAP1, ADAR, DPY19L1, KDM6A, STK3, KDM4C, ATF7IP, TIMM23, DCC, RNGTT, FAM13B, CACNG7, PRDM11, GPALPP1, GNS, MFHAS1, ABTB2, ANO4, HSF2, STON1-GTF2A1L, IARS2, NCOA3, GPATCH1, TTN, EFCAB5, RNF130, MINDY2, C1orf141, ACER3, MBNL2, TSPAN7, TBC1D22B, NIM1K, RLF, MS4A13, USP47, CR2, RNF220, AIDA, PPP2R3A, ADARB2, DOP1B, TET3, MTA3, SLC71A1, LOXHD1, PEX7, PLEKHA6, NT5DC3, HARBI1, FNIP2, ZC3H8, RAPGEF4, IFRD1, TMCO4, ADGRA3, HEPHL1, SHOC1, FNIP1, KCNT2, TTLL9, GCNT2, STXBP1, CATSPER3, GLRA1, SLC5A11, GXYLT2, AEBP2, CMPK1, ROCK2, UBR4, SUB1, ACSM1, ARHGEF12, PLPP4, KIF3B, MYB, PEBP4, LRRFIP1, ECPAS, PAK5, TTC3, ARHGAP5, PIP5K1A, SCMH1, IMMT, POP1, KIDINS220, TTC17, SGK1, ADD1, CDK19, ITFG1, NPAS4, RNF103-CHMP3, KIAA1958, ATP11B, PPFIBP1, TMEM217, COL25A1, IFT80, TMPRSS11F, NSL1, GTF2IRD1, BIN3, PDE11A, ZNF714, CABCOCO1, SBK1, SEC63, IQGAP2, CSF1R, DCAF10, HSF5, ZEB2, SGPL1, KLHL5, SCARB1, CR1L, HIPK2, GNA12, PLS1, MRPL1, RHBDD1, NHEJ1, POLK, ASCC2, FOXO3, LHFPL2, ARHGAP15, DACH1, AFAP1, TMEM161B, FUT8, AGMO, HACL1, CNOT4, SLC6A3, GMPS, NEGR1, CDC42SE2, EWSR1, VNN1, MPZL3, COG5, CRPPA, LMBRD2, RAB33A, MAML3, RASSF3, RABGAP1L, NSMCE2, LYZL6, SLC9A9, EYS, CERT1, R3HCC1L, CYREN, PKIG, PRKAR2B, ARF4, MAP3K13, COQ2, PTGR2, TUBA1C, CEP44, HS3ST3B1, SZT2, REPS1, MERTK, TMEM131L, CCDC32, SAMTOR, FADS2, HELZ, RNF10, DSCAML1, RNF2, OSBPL3, PER3, FIG4, PKHD1, BBX, AKAP6, ARK2N, FAM24A, ALK, UVRAG, SLC6A5, ETF1, RFT1, LEPROTL1, PI4KA, MNAT1, GJA10, OPA1, PTPN1, ROBO2, TANC1, CNNM2, IKZF2, FOXN3, CENPP, UNC5C, B3GNT5, CCDC83, FARP2, USP3, ITSN1, ASAH1, NAV2, CDCP1, FER1L6, HIVEP3, RBM4, CHURC1-FNTB, GMCL1, TAFA1, EZH2, CYFIP2, EIF2AK3, FYN, FBXO36, CELSR3, NAPEPLD, CSPP1, SCGN, TPCN1, SAMD3, C2CD2, FBN1, ADSS2, ERC1, ABCA10, HIPK3, AOPEP, UNC5A, STK31, PRKN, SORCS1, ZNF695, SATB2, NBPF8, HYDIN, SNAP25, LHFPL3, FNDC1, TMOD1, CNIH1, DCTN6, UTRN, DAPP1, BIN2, FNBP1, POU2F1, N4BP2L2, PLCL1, NDUFS4, AKNAD1, TRIO, WSCD2, STAT5B, GPRC5A, UNC80, PDE6A, COMMD1, TXNL1, ZMYM4, DPF3, KALRN, FRYL, TLCD4-RWDD3, SOX6, IL33R, CCNT1, DAB1, ARMC8, RTTN, MTHFS, PHC3, CEP295, RASA1, PEAK1, TRIM71, GABRR1, MDN1, CDC42, GRIA1, MAGI3, MAGI2, WASHC3, HDC, JPH3, TXNDC11, MTF2, RIMS4, TMEM236, CEP85L, MAP3K4, TCF4, GUCY1A1, ERN1, XPO1, SLAMF1, USPL1, SMAD5, MGAT5B, REEP5, CDKAL1, GNPDA1, SCAF4, TPM1, KAT2B, FAF1, PPP3CA, INPP5B, GMDS, BCL2L11, ZC3H7A, CA13, MAP3K8, RBM26, FNDC3A, MITF, CNOT10, XKR6, RAB8B, RAB27A, CUX1, ADAM19, ARMH4, DNAI2, PIGL, CCDC34, HIBADH, TLE4, F5, RPS6KA2, FSIP1, AFF3, YAE1, TNRC6C, TOX2, SPATS2, CHST8, AHI1, INSL6, LNPK, USP6NL, SYCP2, RCAN1, PDE3B, HTR6, C9orf153, MYO7B, EXOC4, XRCC5, FAR1, SLC27A2, OBI1, BDP1, GPR160, DIAPH3, DPY19L4, TPH2, USP24, DNAH14, VRK3, SMAP2, PIGN, NPPA, ATP8A2, SSX2IP, REV1, UBE3D, NUDT3, LMOD3, STAG1, CELF5, MCU, DYRK1A, UGT2A1, ALOX5, PTP4A2, CYTH3, CEP63, SLC8A2, TJP2, MAP6, PPME1, CLCC1, CLEC16A, AFDN, SSH1, SPTBN2, ZC3HC1, HIP1, GFOD1, TOR1AIP1, DENND1A, GRK3, BCAS3, SRSF4, ACVR1, TATDN3, ALG6, SPTA1, RSAD2, SORT1, KIAA0319L, PNPLA8, KCNH1, RBBP8, NT5C2, ABCC5, USP25, MSH4, RAPGEF6, CASP8AP2, VKORC1L1, NRCAM, AP3B1, RGS3, RRP15, HS3ST4, TTC13, KSR1, ELK4, UPP2, SVEP1, TNRC6B, TMEM117, NPTXR, SLC25A40, RAP1A, BRSK2, ACKR2, BMP2K, ADCY10, PDIK1L, CHRNB2, RIMS3, SV2B, CA10, CD84, MAP2K4, MEIS1, AFG1L, GLIPR1L1, GIPC2, STK32B, DPYD, RFFL, UTP18, XYLT1, DCHS2, GALNTL6, TBK1, TBC1D30, SEMA6A, ARRB1, TRMT2B, KAT6B, CPPED1, RMDN2, SPIRE1, FBXO28, CAPZA2, ZNF277, VPS13B, FBXW8, SPPL2A, SHCBP1, MYCBP2, IFNAR1, SYT14, DHX29, ENDOD1, CAP1, SLC12A6, TBC1D4, PTPRC, CEACAM3, MYO1D, CAB39, NLRP5, ANGPT4, CDH23, AKAP19, VCL, FILIP1L, ST7, TNFSF10, SKAP1, COL4A2, NIPBL, TMEM135, ANKS1B, DHRS9, SLC7A14, CARF, PGLYRP4, TANC2, AKR1C1, TRIP4, PKN2, STRIP2, GOLGB1, BORCS5, LINGO1, CCDC81, ZCCHC7, FOXJ3, GSK3B, ZFAND3, FBXW2, AGO3, TCF7L2, ZNF507, GRM8, GABRG2, RGS5, NUP62CL, ZSWIM5, MTMR3, NUP42, SOX30, DEPDC5, SV2C, PCYT1A, F11R, MPC2, PI4K2A, USP2, TCEAL8, GPR19, RAI14, CYP3A43, AQR, MDGA1, AMPH, KLF12, MDFIC, ALDH18A1, CORO1C, TMEM131, PIGR, SRPK1, NCAM2, XRN1, LIMA1, DNAAF10, BPNT2, OSBPL6, RBPJ, PINX1, S100Z, FAM241A, NAPB, DHRS3, TXNRD1, TTLL11, DNAH5, EPB41, SLC12A5, KCTD20, LRRC28, YES1, RSBN1L, IL23R, CELF4, STON2, TXNL4A, MAP1B, LIMS1, NARS2, CEP89, TMEM244, XPR1, SESN3, ZFAND6, CLGN, MAP3K7, NCALD, LRRC8C, MFSD6, PMP22, AKAP9, RBM20, IRF2, PBK, SPTAN1, BLTP3A, VPS37A, TESPA1, TIMM23B, PRR5L, SNX5, STAM2, ELOVL7, PLOD2, FADS1, PHACTR1, SBF2, RNF216, ZNF169, C2orf66, CRISP3, NBPF10, COPS5, NBPF20, CAMKMT, SMAD3, SSH2, ARHGAP17, CATSPERT, SRPK2, FCGR1A, FAM168A, MYH9, SND1, MCM9, SLC23A2, INO80D, CCDC90B, DYNLL1, DNAJC1, CENPC, TMOD3, BAZ2B, ANKRD6, CREBBP, MYO3B, LDLR, MBOAT1, DOCK2, EIF2B3, GYPB, TBCA, MIS18BP1, IL5RA, H2BC18, KLHL15, MGA, GCSAML, MUC17, AVL9, FBLN2, FARS2, SIK3, HDHD5, ANKDD1B, CEMIP2, OPN3, SMYD3, SGMS1, ANKRD45, MTHFR, FRMD4B, UNC79, MOB3B, PPFIA1, RCOR1, HHATL, PTPRA, ATP2A2, MAN1C1, NMS, ILK, CNR2, SUCNR1, NCOA7, BLTP3B, SAMSN1, ELL2, ORC5, CLOCK, SMAD2, HSDL2, IBTK, DYNLT5, FRS2, CDK8, LPCAT3, EXD3, PRMT3, LRRC8D, TRAF1, FBXL14, VGLL4, PHLPP1, MEMO1, ATG5, SLC15A2, AP1B1, SLC27A6, ENTHD1, RAD51B, PTPRN2, HECW1, MAST4, IRF6, SLC7A2, VWA3B, NVL, ERMAP, ZC3HAV1, INPP5D, LGMN, MRAP2, MSN, MAN2A1, APLF, PDE8A, GBP2, HEATR1, HPCAL1, SLC71A2, YAF2, GFM1, BAMBI, MAP2K5, ATP9B, BAG4, MLLT3, FBXW7, GRB10, JMJD1C, MARCHF3, XRCC4, LYRM7, ST8SIA6, DTNBP1, DIPK2B, TTLL5, EREG, STRBP, TPM3, RNF24, NLK, CLCN3, PLSCR1, VRK2, ASRGL1, AMMECR1, METTL16, ANKRD34C, HOMEZ, VMP1, CPOX, PDK1, ABCA6, PDE4C, CTNNA2, PDSS2, SNRNP48, EFCAB12, PRXL2C, MAPRE3, PBRM1, PTK2, AGPAT4, VPS8, NT5C3A, CYP2B6, CARMIL1, GAB3, RMDN1, FAM20B, QTMAN, CTSC, VSIG4, IPO9, PTK2B, ADD2, FAM110B, EEIG2, SPTBN4, LCLAT1, FLT1, YTHDC1, SUPT3H, LASP1NB, HEMGN, FCHSD2, LRRC7, INVS, GSG1L, ARHGAP12, CNTNAP2, BKGD, MTFR1L, MTMR2, XPNPEP1, GSAP, NF1, SENP6, TRPC7, PSMA2, L1CAM, AAK1, HLCS, CCDC92, HTR4, CGNL1, SLC7A11, LEMD3, SMCO1, NIPSNAP3B, FNBP1L, ZFPM2, CMSS1, PHF20, GPC5, NEK7, VWA5A, SRBD1, AP4S1, RPAP2, CSTPP1, LSAMP, IL1RAP, ERBIN, DDC, MEF2C, FLVCR1, C2CD3, TPP2, SVOP, TTC28, UBR5, ST3GAL2, SWT1, CD46, TMEM178B, VWDE, SLC33A1, CREB3L2, BCL2L13, CPED1, CAPS2, HADH, NR6A1, RAB30, LPIN2, MMS22L, SLAMF6, GOLGA4, FBLIM1, PCGF5, TMEM154, ARHGAP18, NCOA2, ZNF521, SCG2, NOMO3, TIMELESS, TBC1D15, PRSS23, ACSS2, ATF6, CP, PTGER3, HMCN2, RBFOX3, CACNG2, GAPVD1, TCF12, WDR26, PIK3AP1, STK39, NAA25, ACVR1B, CPNE4, GPR161, ST6GALNAC1, CRYBG3, PTPRN, LGR4, NRDC, FBXO38, CLCN4, PLAAT3, CHD6, C6orf89, OSBPL8, MEIS2, S100A7A, CTPS1, PPP1R12B, TMLHE, SDHC, ERI3, USP34, FSTL4, RSPO2, STK35, COL15A1, KLHL18, FAM24B, RAB11A, TNFAIP8, GRK4, MAN1A1, ASCC1, AP5M1, ENOX2, PUM1, TMCC1, STXBP6, EPHA10, PPP1R21, ANXA4, ARHGEF6, ARHGAP21, CSNK1A1, TRIM6-TRIM34, CCDC148, SLC39A10, STXBP3, SIRAL2, ATPAF2, FBXL20, GABRG1, HBD, DIAPH2, PPP2R2B, RAB11FIP3, BLVRA, EVI5, ZCCHC8, PKIB, RIPOR2, RUNX1, GULP1, DUSP10, SHISA9, TGFBR1, UBA5, AFF1, PLCB1, LRRC8B, LZTFL1, SLC35D4, MOB1B, FAM222B, WDFY2, ARHGEF33, IL1R1, RGS17, ERI1, ADGRE1, GPAT3, UBAC1, ANKMY2, NBAS, UBE2V1, PITPNB, ETFA, VCPIP1, PLEK, HHAT, KLRF2, BSPRY, INA, SYT2, NOX5, MAPK14, BCAR3, SIGLEC9, DMXL1, SIK2, SPATA16, PARD3, SLC9C2, MRPS28, C8orf44-SGK3, TMEM245, ZNRF2, ATP7A, ELMOD2, MAP4, RCSD1, STX12, CACNA1H, CADM3, SLC7A6, SRRM3, EML4, PATJ, MGST2, TOP2B, BIRC6, STARD3NL, ARHGEF37, TPMT, SLC30A7, ABCB11, SLC12A8, GDE1, LSM14A, PATL1, HSPA14, MAPK1, RELN, DNAH3, CEP152, HMGB1, PIK3CB, NBPF9, FAM133B, S100A10, MAML1, LRCH3, SLC39A8, MND1, ELF1, DAB2IP, PLAGL1, MTERF2, AK4, EPB41L5, GAS2, TRIM6, CCPG1, ZNF800, HDAC8, ICA1L, ATL2, FAM78B, CCDC60, OSBPL9, ARL17A, BAIAP2L1, TYW1B, NCKAP1L, EIF3J, NDUFAF2, CD28, TMEM9B, RPS6KC1, ANKFY1, SLC66A2, PBX1, MTMR4, CR1, HK2, IRAG1, BZW2, MEGF11, CLMN, FNTB, FOXJ2, BTN2A1, TBPL1, KIF13B, PPHLN1, ARB2A, CTTNBP2, CFAP206, FRAS1, RNF217, PTH2R, PIMREG, TAX1BP1, MTPN, SLC29A3, UBR3, TMEM62, CASP1, ITGB1, ANGPT2, C6orf163, SRSF10, HIGD1A, SLC6A6, COL22A1, TRPM7, FKBP5, RESP18, PLCL2, ZSCAN23, DENND4A, EXTL3, CIITA, SCP2, PLCE1, GNAQ, E2F3, GNPTAB, ZNF385B, TNFRSF19, FER, SFXN2, EIF4E, KCNAB2, ERMN, DMTF1, CD53, KIRREL3, CYP3A7-CYP3A51P, LMBRD1, CAPRIN1, SETX, C11orf65, RAP1GDS1, RBM27, CUBN, NEK5, GRIA3, ZNF311, PPP3CB, DSC3, BCKDHB, TCN1, RAD17, APPL1, CELF2, PHF21A, L3MBTL3, SLC7A8, CD44, TEX2, SLC37A3, BNIP3L, LEF1, IPCEF1, PIAS2, SLC25A24, ARID1A, ATP2B1, FAM53B, RAB2A, P2RY14, FAM117A, TMEM212, CKAP5, EXOC6B, MTFR2, PPP1R16B, ARV1, ZRANB1, HBS1L, SMIM2, ZNF652, MAPRE2, NRXN3, CNOT6, CDC14A, FAM219A, CUL1, FLT3, FOXP1, CERS6, MAPK9, DCUN1D3, SLC2A2, NIBAN1, MTSS1, MAK, MYO18B, PSMD1, GNE, SETD5, GLG1, NSUN3, FRY, DIP2B, SAMD15, RNASET2, CFDP1, MTREX, BTRC, RAB20, LEPR, CYSLTR2, PAPSS1, ZNF322, IL20RA, RORA, FAR2, GPATCH11, RTN4, CAT, UIMC1, ST6GAL1, PLA2G4A, ITLN2, YPEL1, BTC, VPS13D, OCIAD1, MTM1, KIF13A, FAM184A, CACNA1A, NENF, CD34, BPTF, CYP4F22, ZNF644, CDC42BPA, CDK5RAP2, SLC41A3, DNAH9, CA8, PRKCE, CREG1, MRPS27, STXBP4, MEGF10, FN1, USP32, ADORA2B, RHBDL2, FRK, MAP3K7CL, GALNT7, REEP3, TGM2, FAM13A, XK, ALS2, CYTH1, CTIF, COPZ1, FNDC3B, PRG3, GLB1L2, MYH10, DAPK1, RNF111, ACAP2, WRN, PHKB, TNIK, CSE1L, SNX25, SCOC, HEPACAM2, OGFOD1, CCNJL, LRP6, EFHC2, ZNF407, SPTY2D1, ZFYVE9, SRP19, HCN4, CLVS1, SUMF1, COLGALT2, SERINC5, STX18, GSTCD, NDUFB5, CRHR2, COL5A3, CDYL, CRIM1, TDP1, SMC6, ADD3, STEAP1B, SHANK2, GYPA, LRCH1, IRF2BP2, GMEB1, RARS2, MYO5A, CFAP20DC, RUNDC3B, EIF4G3, MRTFA, GNB1, SLC5A5, ZSCAN31, C6orf52, PLB1, KMT2C, CRADD, L2HGDH, CNST, CHPT1, CHRNA6, OAZ2, MAST2, RNF125, ZBTB16, ST20-MTHFS, TP53BP1, LRRC27, BICRA, CLCA2, SRRM4, TSC22D2, POLD3, CLASP1, RNF11, NEK1, FBXL13, HMCN1, SLC14A2, PRDM1, TSHR, AREL1, WDR64, CCDC150, PLXNA4, CCM2, CEP128, FCF1, SHLD1, EMILIN2, RSRC1, DESI1, DYNC2I1, CEP350, PCNX1, KLHL14, MRE11, ATP8B1, GLCCI1, MRC1, PHACTR4, LAMB4, MINDY3, ZFYVE28, NPC1, ZNF608, PSTPIP2, HPS3, PIWIL4, SUPT20H, FANCC, SLC22A23, ABL1, KCNA6, CHD7, ERICH3, SYCP2L, HECTD4, EPB41L4A, LONP2, PEDS1-UBE2V1, BRD8, ADGRV1, PLEKHA3, NMT1, KIF2A, NOTCH2, C1QTNF2, EPHA4, ART3, NAA15, AP3B2, NOVA2, TGFBR2, KIF26B, CTNNBL1, AFG2A, NOMO1, PIK3R3, TRIM13, FAM171A1, CASK, BACH2, ANKRD44, HDGFL3, RAB32, BDNF, GEMIN5, ZFP91, ZFC3H1, ATP11A, EGR4, EHBP1, ANO6, PHTF2, ADK, TOP1, KAT7, GOLGA6L9, BCAT1, PDCD10, MACO1, GALNT12, IGSF21, STMP1, NOXRED1, DLGAP4, TMEM116, ITPR1, RBM18, PHACTR2, HSD17B12, SH3KBP1, TMEM273, CACNA1B, FBXO32, LAPTM4A, MED12L, STK17B, ACOX2, ITPKB, DOCK11, SLC2A12, MBOAT4, EPAS1, ZZEF1, DNAI4, MPPE1, WDR25, SENP7, SRGAP2, NME7, OOSP1, TRAK2, PPARD, PDE4DIP, STARD9, ADGRG6, PCNX2, CRACR2A, NFE2L3, LHFPL4, EXOC2, MCPH1, DENND6A, CSMD1, RBBP6, DLGAP3, APC, BFSP2, USP49, EPS15, AK8, RTBDN, PLEKHM1, SPIDR, RNF43, VEZT, PTRH2, PDLIM5, INSM2, HS2ST1, CHD9, CACNA2D3, DIPK1A, CASP10, SLC36A1, TEC, SP100, MED13L, IQSEC3, CDH13, DGKH, KCNK1, ARG2, SLC30A5, KCNAB1, FAM47E-STBD1, PRKCA, SEPHS1, PLXNC1, CDCA7L, MSI2, TYW1, TBC1D23, TAOK3, NCOA1, SPTBN1, NSMAF, TAB2, USP44, DNAJC16, RNF121, RERE, LPCAT2, SYNRG, RREB1, STAM, IDO2, MARCHF8, RHOH, XRN2, DNAJC6, NBEAL1, SLC17A2, MROH8, SPAG6, TRPS1, TMEM178A, TMEM248, ITGAM, DCBLD2, BABAM2, FGD4, CLCN5, ANGPT1, DST, FOXO1, STAU1, MYO5B, KPNA3, SRRM1, GAB2, TXNDC12, SPRED2, TWSG1, ACAD11, GARNL3, TTC27, RECK, LTBP1, GXYLT1, MCF2L2, SLC25A17, PLEKHA8, CCDC18, RNF144A, HPSE2, RGL1, CRTC3, LIPC, UNC13A, IMMP2L, ZNRF1, PAK1, HECW2, C3, CDC40, ASIC2, PDRG1, PLPP3, GSR, SERPIND1, STK4, SFI1, MKLN1, DGCR2, GABPB1, CLIC4, CACNA2D2, SLC38A1, STXBP5L, ERP44, MTMR10, ATG14, ITGB3, LYN, NEDD4L, CRB1, YWHAE, FRMPD3, OTUD7B, ANKRD33B, ICA1, PSMD14, MAX, MEST, AUNIP, GPR176, DOP1A, IKZF3, SLC26A5, EMC3, ATAD2B, NRG1, NFX1, SH3BGRL2, LRP1B, ACTR3C, DNAJC25-GNG10, BANP, ZBTB20, THADA, SYT1, SYT7, EIF3M, GRIA4, WDR70, NPHS1, BMPR2, PTPDC1, TBL1X, ANKRD55, KBTBD2, BRINP3, SERPINB6, BICD1, TMEM164, DNAH8, DCAF5, SNX9, SLIT1, UROS, WDR20, TMEM120B, THRB, TP53BP2, CYTIP, RHOQ, DAP3, PPIL6, USP12, MYO16, TMEM140, ARL17B, RHEX, STIM2, HTT, IGF2R, PKHD1L1, MTURN, CD2, EDEM3, DIAPH1, MAPKBP1, ENTPD1, MTHFD1L, RUNX2, GRM4, GPR149, VPS26C, SLC25A13, CHST11, HIBCH, RBFOX1, TESK2, GYPE, RB1CC1, P2RY8, AGAP1, UGT2A2, ANKRD28, LGALS8, CDR2, S100A8, MAD1L1, SAXO2, USP54, STX3, APBA2, USP15, PTPRR, KIAA0232, FBXW11, BBS7, GIN1, SPMIP2, THG1L, VSTM5, METTL9, VPS50, PIP5K1B, CYSTM1, CALCOCO2, LINC02210-CRHR1, KANSL1, TRIT1, TBC1D1, ABI1, LMTK2, GALNT1, PIBF1, TRIM38, VSNL1, ADGRL3, MLLT10, ITGB8, CCDC33, TLCD4, VAPA, CSNK1G1, COPG2, DYM, CUX2, CYP3A7, ATXN7, IRS1, RPS10-NUDT3, ADCK1, ASTN2, KIAA0040, SORBS1, MAML2, VPS36, ABO, CAMTA1, MARCHF4, TRHDE, CPQ, NALF1, TPM4, TCAF2, ITCH, GPATCH2L, REEP1, DLGAP1, NSF, TRDN, TMEFF2, ACACA, SIL1, FYB1, CTSS, CMBL, THAP2, TES, TUSC3, OSBPL11, CISD2, AMZ2, SHCBP1L, SUMO1, PLXNA2, PCED1B, UBE2H, FBXO10, TRIP12, RICTOR, ATG10, C11orf87, TNKS2, DGKZ, RASA3, LDAH, CNTRL, TM2D1, KCND2, SIAE, USP48, GLO1, XPO6, DGKG, ENTPD7, CAPZA1, TBC1D5, SSR1, SMURF1, IQUB, RSBN1, RAB10, PAIP2B, DENND1B, BMPR1A, SH3RF1, DPP6, ARL15, JARID2, PIGB, GRIK3, MMP24, CFAP61, PCMT1, FGD6, PITPNM2, PCSK5, SKAP2, IL1RAPL1, TCEANC2, RHOBTB1, RAMP1, TRERF1, IL6R, PLEKHH2, NFASC, TTLL4, SHQ1, COQ10B, PARL, GALNT10, MAP4K4, EXPH5, RNF8, LHFPL6, PPM1H, RTN4IP1, ABL2, NADK2, MBD5, PSMA1, IQCK, ADGRB3, ZDHHC14, MACC1, MARK3, EEF2K, NRSN1, ADCY9, NPL, LINGO2, GOLGA5, NFIA, ARHGAP6, MME

Column: 41467_2018_5311_MOESM7_ESM.xlsx-common_RNAseq_K56_ChIP_seq_K562-Column1
Caption: 5a. In both cell lines, the majority of HLX ChIP-Seq peaks fell in introns (**4**)  Supplementary Data 4
Genes (203): GRK3, SKAP2, FADS2, EFCAB12, PPARD, ANK3, VWDE, IL1RAP, MEST, ZNF169, GAB3, PAPSS1, SIL1, TBL1X, TGFBR2, PLXNA2, APLF, FBXL20, SHOC1, SLC12A6, MBNL2, PIK3CB, DMTF1, STRIP2, STON2, MEF2C, P2RY14, NPTXR, SLC7A11, MED13L, TES, CELF2, SENP7, TMEM154, MACC1, ZBTB20, AFAP1, FNDC3B, ANKRD28, ITGB1, RNF130, CMBL, CABCOCO1, FNBP1, SDCCAG8, NOTCH2, SYCP2, HPCAL1, FYB1, PPP1R16B, FAM171A1, NEK5, FUT8, CD53, ZNF521, FILIP1L, ELF1, KCNK1, CD44, CEP85L, AGAP1, ZNF608, CLIC4, GRK4, KLHL5, CALCOCO2, UTRN, RGS20, PRKCB, ARHGAP18, FADS1, NIBAN1, COL4A2, CTSS, TCN1, PPP3CA, ANGPT1, LHFPL2, NCOA7, CIITA, TNFAIP8, DOCK11, EPHA4, VGLL4, PPM1H, PLAGL1, DOCK2, EYS, NCOA3, HIP1, MTURN, SYCP2L, RCSD1, TMPRSS11F, TGM2, ZNF277, YPEL1, SAMTOR, RCOR1, NIPSNAP3B, PPFIBP1, PDE11A, WIPF1, CCDC148, USP44, CACNA1H, EFHC2, RUNX2, EPS15, IKZF2, PRKCE, CDK19, PTPRR, MAP1B, SMAP2, TEC, MTM1, NAV2, CPED1, ERN1, IRF2, PLCL1, CEMIP2, RASA3, AGMO, GNAQ, EPAS1, RNF24, SRRM3, BACH2, ANXA4, STK17B, WDFY2, MYB, ROBO2, NCKAP1L, CPPED1, FAM117A, CCPG1, ITPR1, DLGAP1, MTHFR, COLGALT2, TRIM38, ELOVL7, DUSP10, VCL, SUPT3H, ARHGAP6, TESPA1, XYLT1, LPCAT2, PKHD1L1, RAPGEF5, CARF, YES1, MAST4, CYFIP2, CCDC92, GALNT1, ST6GAL1, INPP5D, ELMO1, SERINC5, TRAK2, SH3KBP1, FBXL13, NME7, GALNT12, NUP62CL, ZFYVE28, ZFAND3, LIPC, CRPPA, IQUB, RUNX1, VSIG4, PIP5K1B, PHACTR2, GFOD1, TPM4, ANKRD55, F11R, CLGN, SLC6A6, RNASET2, PTPRC, GAB2, CELSR3, CNST, SUCNR1, CNTRL, CTTNBP2, MAGI2, TMCO4, RAB27A, DIAPH1, DCBLD2, MAML2, TMEM116, RHOH, ARHGEF6, TRDN

Column: 41467_2018_5311_MOESM7_ESM.xlsx-common_RNAseq_K56_ChIP_seq_K562-Column1_1
Caption: 5a. In both cell lines, the majority of HLX ChIP-Seq peaks fell in introns (**4**)  Supplementary Data 4
Genes (60): SPTA1, SCFD2, PKIG, TCEAL8, APPL1, LINGO1, PDE8A, USP2, SLC22A23, LAMB4, POP1, GYPE, CACNA2D2, CTPS1, KLHL18, GYPA, TRIM71, AKAP6, AGPAT4, SORBS1, IL1R1, IRS1, TXNL4A, SLC39A8, PLCL2, AFF3, KALRN, HBD, LGR4, DAB2IP, SFXN2, MPPE1, ZSWIM5, ADCK1, GEMIN5, SLC36A1, PDRG1, CCDC34, INA, DIPK1A, RBM20, MRPL1, RRP15, PRDM11, SLC7A8, RELN, EPB41L4A, RIMS3, OSBPL11, PTAFR, SGK1, HEMGN, ERMAP, CLCN5, ASRGL1, SH3BGRL2, GYPB, JPH3, PINX1, DPF3

Column: 41467_2018_5311_MOESM7_ESM.xlsx-common_RNAseq_K562_CHIPseq_HL60-Column1
Caption: 5a. In both cell lines, the majority of HLX ChIP-Seq peaks fell in introns (**4**)  Supplementary Data 4
Genes (520): FUT1, FLNA, TPST2, OXR1, HAPLN2, ANKRA2, C18orf54, DIAPH1, FNDC4, BRME1, FAM117A, SENP7, SLC7A11, DUSP5, KLHL6, SLC4A5, AEBP1, TBXAS1, SCNN1D, AKR1E2, ISYNA1, TVP23A, CCDC148, RAB31, ANGPT1, SLC35F3, QSOX1, CFAP299, CDC42EP3, MAGI2, PTPN7, SLC39A11, ZBTB20, STK17B, STOM, PHF11, SDC2, CABCOCO1, SMIM3, P2RY14, P4HA1, NUCB2, ESYT1, SIL1, LIPC, FEV, TRAK2, GAB2, CPNE8, C11orf24, ORAI3, DBNDD2, PRKCE, CCDC15, CLGN, RFX2, SCAND3, SLC9D1, F11R, NRROS, LTBP4, RAB27A, MICALL1, CPS1, PROCA1, COL6A5, NAV1, DOCK2, DNASE2, ZNF555, UTRN, CBX7, ZSWIM6, SLC4A7, TGIF1, IFFO2, VGLL4, CTNNBIP1, MYADM, TRANK1, GDAP1L1, FADS2, ANKRD63, SERINC5, VSIG4, PDCD4, SETDB2, IL2RA, MBOAT2, TM6SF1, DPP10, ULBP1, SLC38A2, TJP3, VWDE, SDCCAG8, PLCL1, VCL, SLC16A3, MTHFR, CCP110, ALPK1, TMEM154, TRIB3, NEDD4, GRAMD4, PIP5K1B, WDFY2, NPAS1, CORO7, MMD, GIPC3, SYCP2, GPSM3, SLC44A5, CYP4V2, FILIP1L, ZNF608, SLC16A5, RTN2, FUT8, FMNL1, H6PD, CLIC4, PRICKLE1, ZC3H6, ATG16L2, KLHL5, SLC2A14, HGSNAT, ACSM3, PTPRC, VIM, RTN3, SLC18A2, CLIP2, TRDN, ANKRD28, SEMA4A, TLR5, MYO1F, HDAC7, GFOD1, RASGRP2, NCOA7, GRIN2D, ACBD4, ST6GAL1, PRDM9, ADAMTS14, DUSP10, CMBL, ATF5, DLGAP1, RASSF5, PLAUR, CEP170, USP44, C5, IDH1, R3HDM2, SYCP2L, SLC11A1, ZKSCAN1, ANXA3, CFAP263, LIMD2, TPK1, MAP1B, CPED1, ZNF726, XYLT1, CCDC92, CECR2, EPAS1, ATF7IP2, CTSS, PPARD, TNNT1, CFLAR, EPS15, SHC4, BACH2, ASTN1, CREB3L1, B4GALT6, SPTLC2, AGO4, ANK3, TMCC2, STON2, RNF41, ETV6, NFIL3, SIX5, SLC6A6, IRF2, LMNA, MAP7, GFPT1, RIN3, CEMIP2, ELMO1, PAPSS1, TMCO4, SH3KBP1, NME7, CNN2, DOCK8, TCEA2, TBL1X, TRIM38, ZSCAN9, ZCWPW1, ACSF2, FXYD5, IL17RC, KIF21B, DDAH2, TRPC1, AKAP7, KAZALD1, ACRBP, GAB3, EMP3, MS4A3, SKAP2, GLUL, MACC1, CNST, CEP70, PEAR1, ACOT11, NAV2, CTCFL, ITGB2, ELF1, CDK19, SIGLEC8, CARF, PTTG1IP, MASP1, DDB2, FAM53A, CELSR3, PKHD1L1, CCDC141, MEF2D, ZFAND3, LHFPL2, PHACTR2, SH3TC1, CTBS, DOCK11, ABCB1, HIP1, STRIP2, ZFYVE28, POLD4, GALNT12, RBM47, PLAGL1, BTN2A2, KCNK1, NPTXR, PPFIBP1, ABR, ST3GAL1, ZP3, MEX3B, RBCK1, IRAG2, CCPG1, LCP2, TGM2, ZNF169, PPP3CA, CREB5, SRRM3, FAM107B, DNAJB9, CDK14, CDH12, MTURN, RCSD1, VASP, RNASET2, ERBB4, WT1, SUSD1, ARHGAP9, PLXNA2, COTL1, ENC1, SLC35D2, RASGRP4, CELF2, SUCO, CMTM6, YPEL1, CBX4, PIK3CG, CD44, CTTNBP2, SOX4, WARS1, RUNX2, SDC3, TOP6BL, CAB39L, LAMP3, PIK3CB, NOTCH1, TMEM44, UNC13D, GABRE, CCDC71L, SLC35E2B, CALB1, ANO9, NOXA1, FAM178B, ANKRD55, P2RX1, FNDC3B, RNF130, ANKIB1, TEC, SPRY4, IQSEC2, PLA2G2C, LPCAT2, LRRC4B, BLTP1, ARHGAP25, GRAP2, IQUB, MTM1, TRIOBP, MAST4, ANXA4, SUSD3, PBXIP1, CD300A, IKZF2, BMERB1, ABHD2, POC1B, ADAM10, PLCB2, PTGES3L-AARSD1, CCNB1IP1, ADAP1, TMEM116, NCOA3, SHOX2, DENND1C, PRKCB, SCN9A, ACSL4, MYB, MRC2, RHOH, ATP2A3, FADS1, FBXL20, NCKAP1L, VDR, SELPLG, STAP1, BHLHE40, TTC7B, ELOVL7, GPR85, ACBD7, ZNF277, NCS1, WIPI1, FAM228B, ZDHHC9, WIPF1, TFR2, INPP5D, MEF2C, DMTF1, GDF15, FYB1, CPPED1, ZSCAN30, HDAC6, BBC3, TGFBR2, CMIP, RCOR1, ZMAT3, C20orf203, RASA4B, CYP2R1, PLEC, SMAP2, DCBLD2, TFPI, PLCG2, RPS6KA5, AKNA, DAPK2, SCN4A, FBXL13, TPM4, RUNX1, SLC8B1, TBX15, STAT3, BCL2, DEF6, CACNA1H, PTPN6, PELI2, ADAM8, ERN1, NDFIP2, EFHC2, NOTCH2, TRAPPC6A, TP53I11, KRCC1, SUPT3H, RILPL2, RCBTB2, ATF3, CNRIP1, MEST, AMN1, GUSB, KIFC3, HOMER3, SLC2A13, MYOM1, CEP85L, EBF4, CNTRL, PTPRH, ANTXR2, DHRS12, DNAAF9, CALCOCO2, C12orf76, KLHL4, GIPR, SUCNR1, LRP12, MED13L, YES1, CD47, HECA, TNFRSF10B, ARID4A, GNAQ, RGS20, COL4A2, PPM1E, ARHGAP18, ORAI2, ADRA1D, SLC5A3, PHLDA2, NEBL, RASGRP3, PDE11A, KCNN1, FNBP1, MR1, AGAP1, PBX4, ELOVL5, PTPRS, PPIC, ARHGEF6, SEL1L, PHLDB1, CPAMD8, ST3GAL3, TNFAIP8, SNTA1, PLD1, LDLRAD3, NEK3, BATF3, KCTD13, SPATS2L, CRPPA, MAML2, PTPN22, PPP1R16B, HEATR6, DNAJC4, PPM1H, CIITA, ZNF521, EYS, STXBP5, MAP3K5, DTX2, MYO15B, SLC2A11, ATP7B, TSC22D3, ITGA2B, CCNG2, HACE1, RNF24, HPCAL1, FMNL3, CEACAM18, CEBPG, FEZ1, ARHGAP6, ITPR1, NIBAN1, LMO7

Column: 41467_2018_5311_MOESM7_ESM.xlsx-common_RNAseq_K562_CHIPseq_HL60-Column1_1
Caption: 5a. In both cell lines, the majority of HLX ChIP-Seq peaks fell in introns (**4**)  Supplementary Data 4
Genes (174): TRNP1, CACNA2D2, TCEAL8, PTS, SGK1, MFAP3L, SERINC2, CRB2, GPATCH3, RASL10B, ZSWIM5, DIPK1A, ANAPC15, ABCD3, IL1R1, TRUB2, ASRGL1, NDUFS6, IL40, PC, PPT2, PFKM, CEP162, CXADR, HSPA8, RHD, ADAM11, OAT, ATP5MC3, TMPRSS4, CTNS, PKIG, ULK4, RAB26, LRP1, POLR1G, UCP2, RPUSD2, GEMIN5, AFF3, PLCL2, ACHE, PGAM5, DPF1, OBSL1, RHCE, KALRN, ALG14, RBM20, ANXA6, ACAT2, NFIB, TEAD1, ZNF35, PDE9A, FAXDC2, PPOX, LGR4, DDX49, PTCH2, SFXN2, AMDHD2, FRMD4A, DNLZ, ITM2A, AHSA1, RAP1GAP, INA, GRWD1, ASIC4, FAM222A, SORBS1, PRXL2A, USP2, CDON, ACOT7, TRIM71, TACO1, BSN, SLC36A1, MRPS17, RTKN2, OSBP2, CNKSR1, PDSS1, NOL10, APPL1, BIN1, POLR3G, DAB2IP, GYPB, NDUFB6, HBD, DPF3, PTAFR, SLC22A23, JPH3, AQP10, HEMGN, RIMS3, PNO1, CPLX1, TENT5C, ERMAP, TMEM45A, ADISSP, GSTA4, LINGO1, THRA, ANK1, PRDM11, ZFYVE26, MCOLN1, FGFR1, HOXC13, MALT1, VGF, CSKMT, SLC2A1, HEXIM2, MRPS12, TXNL4A, LAMB4, MRTO4, SHF, AP1S3, POLR3H, SPARC, FAXC, NDUFB2, MRPL1, SLC7A8, DUS3L, RAB3IL1, CSPG5, MANEAL, LAMP1, CTPS1, RELN, TRIB2, ADCK1, IRS1, SERPINI1, NOP16, GYPA, DNAJA1, GNAL, WNK2, GSTP1, PRDX1, OGDHL, ACTN2, GDAP1, RBM19, ATAD3B, RNF145, EPB41L4A, PODXL, SCFD2, MPPE1, SLC26A11, LANCL2, PDE8A, UTP20, DMXL2, EML5, ABCG2, AGPAT4, ASIC1, HSPE1, GYPE, LBH, OSBPL11, PTPRF

Column: 41467_2018_5311_MOESM6_ESM.xlsx-listcorrel-CORREL40
Caption: relevance of the interplay between HLX and metabolic regulation in humans. From the database BloodSpot**3**  Supplementary Data 3
Genes (809): PEX14, TREX1, WAS, VPS28, EPN1, MBD6, IRAK1, NUDT14, CHMP2A, STING1, FBXL12, C19orf53, UNC93B1, RNF7, CARD19, SLC26A6, RTN2, STXBP2, ADORA2A, ZFP36, NHERF1, PYCARD, ABHD12, TYROBP, TREM1, SPATA2L, MTCH1, CSK, ADAT3, PPARD, RFNG, AGPAT2, CSNK1G2, KAT8, TBC1D10C, INTS11, PSTPIP1, ABCF3, LPAR2, ADCK5, RARG, IRF2BPL, CAPN10, BAK1, REEP4, UBXN11, MTA2, CYTH1, CCDC85B, MLF2, SPRYD3, DGAT1, ZNF598, FOSL2, PDLIM7, DEDD, COPE, ZNF580, GMPPA, FGR, CCND3, RUSC2, METTL26, DNTTIP1, FAM110A, CHMP4B, MYL5, SSNA1, SMIM29, TIMM17B, HDAC10, CLASRP, BAG6, NMRAL1, PPP1R12C, PIP4P1, SLX9, G6PD, IKBKG, LSM10, FAU, WDR1, RAC2, MRTFA, MAF1, BCL3, ARHGAP27, MTX1, NELFE, TICAM1, NAA60, SCNM1, CCNQ, ZFYVE19, PWWP2B, HCST, CTSD, HAUS7, RNF126, TSSC4, ADAP1, CAPN15, PISD, SLC12A9, PSMD8, CIMAP1B, POLR2L, NDOR1, NADK, EMD, MED15, CCL3, KAT5, REX1BD, LSP1, FMNL1, AIP, AUP1, BATF, ETFB, PPP2R1A, ZNF296, ARHGAP45, MVP, PIM3, CFL1, SLC66A1, MRPS12, ZNF467, ANO8, IRF5, REXO1, FLII, GEMIN7, KCNQ1, ZNRD2, ZYX, PFN1, SLC9A1, MAP3K14, SHARPIN, TGFB1, FES, DNAJB12, ZDHHC18, COPS7A, CDC34, RAB1B, PHC2, CENPB, ZDHHC8, SDHA, ATXN7L3, PFKL, TRMT2A, CYB561D2, ZNF385A, LYPLA2, PMF1, GRK2, MICAL1, RAB4B, RABGGTA, MYH9, DEPP1, FBXW5, RPS19BP1, COASY, ZNF414, BORCS8-MEF2B, DCAF15, MZT2B, PSMB4, CLCN7, PAXX, NTMT1, MID1IP1, PGLS, PTPA, PLCB3, THAP11, PPDPF, GRINA, UQCC3, PIDD1, NUDT22, ZC3H12A, TMEM175, DHRS4, RAD23A, FRAT1, GPR137, PSMD13, BRMS1, YJU2B, FAM174C, TTYH3, C1orf122, SCAMP2, GNAI2, CPTP, SMPD1, ENDOG, GPX1, TMEM160, CSRP1, TOMM40L, TWF2, HPCAL1, ZNF341, B3GNT8, MEF2D, YDJC, TSPO, GLI4, MIER2, CEBPB, ZDHHC12, OGFR, DENND6B, PGAP6, CAPNS1, ABHD8, URM1, ATP13A2, SNAPC2, PLXNB2, UQCRC1, TFEB, OAZ1, MRPL55, GRK6, DPP7, NCF4, SPSB3, MARK2, NDUFA11, DPM2, ARHGEF1, FAM50A, MPV17L2, HECTD3, TRAF3IP3, DCXR, PANK4, ENTPD6, B3GAT3, MYO1G, PLK3, TMEM120A, PCIF1, ATP5F1D, TOLLIP, HFE, CC2D1A, SLC25A11, PSMB10, PTGES2, CCDC88B, TCIRG1, DPEP2, ACOT8, PARVB, BAD, AP2A1, COMTD1, SERF2, FKBP8, TMUB2, JOSD2, HSF1, PLEKHO1, AGAP3, RAB35, THEMIS2, GPR108, IFFO1, KIFC2, TMUB1, ZSWIM8, TMEM39B, ITPK1, CDC37, ITGB7, TNK2, DESI1, PIK3R5, KIAA0930, SELENOO, RARA, DUSP7, USF1, ELOF1, DENND4B, CALM3, FAM219A, STK16, SH3BP2, SREBF2, MAPK3, MRPL41, LIN37, RNPEPL1, INPP5K, KCTD17, TAF1C, SIGMAR1, UQCR11, ZNF335, TRIM3, NDUFS6, SELENOW, ERCC1, NR1H2, XRCC3, ITPRIP, BLOC1S1, KCNAB2, RASGRP4, CTDSP1, LZTR1, RNF31, RHOT2, HLX, CLTB, CNPPD1, TOR2A, ZNF787, SDF4, SHFL, FAM89B, POLR2E, GDI1, TMC6, PMM1, NXF1, NELFB, ARHGDIA, CISD3, RELA, MLST8, DUS2, ZNF513, ZFTRAF1, MYO1F, ELOB, ADAM8, THOC6, CD37, PRDX5, RIC8A, CCDC159, ZFPL1, NCKAP5L, PI4KB, MTMR14, DHX16, TRABD, VPS9D1, LST1, TAF10, PTPN6, TPGS1, CHCHD10, LGALS1, E4F1, KLHL17, SPI1, TNFSF13, NME3, ACAP3, ACTR1A, SORBS3, OXLD1, TMEM205, POLD4, SPATA20, DVL1, ATP6V0D1, UBTD1, MGRN1, UBALD2, KLF16, SCYL1, STK11IP, OTUB1, RALY, RPS15, SIRT7, KXD1, CTBP1, GGA1, BLOC1S3, PLCB2, MEF2B, EHBP1L1, CTSZ, CYB5R3, ARHGAP30, RAB24, NACC2, LOC728392, SH3BP1, PUSL1, R3HDM4, MFSD2A, TEDC1, RNF166, PLPPR2, CNPY3, CIC, GPR35, RELB, TMEM259, ENTREP3, ZNF668, MNT, NFKBIL1, EIF4EBP1, STAT6, C19orf38, SH3GLB2, PPP4C, TSR3, PCNX3, CEBPD, RGS14, SRF, DEDD2, TRAPPC14, STRN4, ACAA1, ATP6V0B, H2AJ, DNLZ, PEPD, RER1, CHMP1A, FCGRT, PKN1, NUBP2, UBE2J2, C2CD2L, C6orf136, DHX34, ASPSCR1, TNFAIP2, ESS2, MOB2, PLEKHJ1, C16orf86, CRIP1, LMF2, MAP3K11, APBA3, RILPL2, COX8A, MAP2K3, SLC26A11, DBNL, ANKRD9, RHBDF2, SIPA1, PKM, RAB5C, DNAJC4, GPS2, KCTD13, GALK1, SUPT5H, TBCB, EME2, GAA, TMC8, ZBTB47, GNPTG, CCDC124, STUB1, NAGA, VPS4A, NCOR2, JMJD8, ARHGAP4, EML3, MAP3K6, SERTAD3, GSK3A, TMEM129, SLC25A28, PHETA1, STK11, INO80E, MRPL53, STX10, PLSCR3, F8A1, MIF, CDIPT, PEDS1-UBE2V1, LEMD2, SCAF1, HMG20B, UBE2M, PGP, SLC25A22, FAAP20, TBC1D10B, SLC68A1, CYBC1, TEPSIN, AP3D1, ZBTB45, RBCK1, RPL18A, NDUFS7, FTSJ1, TBC1D22A, KIAA2013, ANXA11, ESRRA, SLX1B, RABAC1, SH3GL1, RHOG, AKT1S1, TSEN34, E2F4, RPS6KB2, MPG, NFKB2, GALE, CYC1, NDUFB7, LTB4R, MINK1, MRPL4, FERMT3, PRAM1, NAA10, RELT, MGAT1, JUNB, HDHD5, MFNG, FCHSD1, PACS2, ANTKMT, SLC16A3, SGSH, TRADD, LZTS2, IRF3, DEF6, SELPLG, OTUD5, ELF4, NDUFB10, ARPC1B, FRS3, LRP10, SIGIRR, SCO2, AP2S1, CITED4, ARHGAP9, GPSM3, RCN3, RGS19, ST6GALNAC4, AURKAIP1, U2AF2, TP53I13, ALDH16A1, SLC67A1, TUBGCP2, SIRPA, CAPZB, TNIP2, THAP7, AP2M1, RBM42, BCKDHA, TMEM250, OCEL1, MOB3A, MCOLN1, PLEKHM2, HDAC5, NRM, AP5Z1, NSMF, CHKB, RHOBTB2, ELL, PPP1R35, SSBP4, XAB2, TOM1, GPN2, CLN3, ARRB2, TRAPPC5, SLC10A3, MIIP, MKNK2, MBD3, HPS1, GMIP, PNPLA2, SPHK1, AGTRAP, PEDS1, RIN1, CIDEB, TNIP1, TYK2, NAPRT, LTBR, BCL7C, ARL6IP4, PLOD1, MRPL28, RPS6KA4, ATP13A1, FLNA, NFKBID, ABCD1, D2HGDH, ASCC2, RAB11B, SH2B2, PRR7, ARL8A, ACTR1B, PTK2B, RING1, PRKCD, LIMD2, DGKQ, PNPLA6, GPX4, ACTMAP, PTPN1, PEX16, AKT1, ARRDC2, CORO7, VAV1, NOC4L, HGS, CAPN1, AAAS, TPRA1, DOK2, VPS37C, SIRT2, TOR4A, GHDC, STARD3, CTU2, CRTC1, BCKDK, NPEPL1, HRAS, ASGR2, MIEN1, ABHD16B, INPPL1, PCSK7, SP2, TRIM8, TMEM115, NDUFAF3, DDX39A, NDUFS8, PDLIM2, ACD, RPS6KA1, ITGB2, MRPL38, KLF2, ZNF511, BST2, RENBP, ZNF524, SH3TC1, GNB2, MAP3K10, TFE3, GAK, PNKP, PPP1R18, PIP5K1C, CAMTA2, BICRA, UCK1, ACADS, CRTC2, BRF1, CALHM2, FBXL8, SLC49A3, CIAO2B, LSM4, NDUFV1, FBXW4, MAP7D1, MYPOP, BRAT1, ALKBH6, VPS16, UNC119, ZMAT5, TMEM222, PARP10, PTPN23, RIPOR1, SHKBP1, FIBP, IL1RN, RABL6, GPS1, SGSM3, ABHD17A, ZBTB7B, ATG101, ARAP1, YIF1B, SH3BGRL3, AP1M1, SCAND1, PPP1R9B, ENO1, SLC27A1, MCRS1, ARRDC1, IMPDH1, ARAF, CCDC12, USF2, CCDC22, ADAM15, SDR39U1, AK1, SPHK2, PCBP1, SRM, MRPS34, FGD3, TSLIG3C, WBP2, RPL28, WDR18, MAP4K1, HDAC11, MVD, CLPP, PIK3CD, CYBA, TMEM91, RASSF7, RNPEP, ARF1, BBLN, POR, FLOT1, SFXN3, PRELID1, DUS1L, ITGAL, SLC66A2, CORO1A, SPNS1, GUK1, CYTH4, NFKBIB, NAXD, RANBP3, VSIR, ARPC4, GSTP1, SLC38A10, PRICKLE3, TCTA, SF3A2, ADISSP, TMEM109, SIRT6, FBXL15, SBNO2, ALDOA, SART1, TBL3, DPM3, TNFSF12-TNFSF13, MFSD12, NINJ1, HS1BP3, PPP1CA, EFHD2, LCAT, HCFC1R1, AAMP, RPUSD1, TRIM11, IDH3G, COLGALT1, MRPL23, ATP6V0C
